Paper: PMC11493193
Gene lists read by software from the paper's tables and supplementary files (Rummagene). Names were converted to human gene symbols, whatever the organism studied; row order is not kept.

Column: BLOODA_ADV-2024-014227-mmc2.xlsx-Supplemental_Table_2-Unnamed_4
Genes (29): ADAM32, ADAMTS2, ALK, ANGPT1, ARHGAP26, COL25A1, CYP2C19, CYP2C9, DAB1, DCLK1, DOK6, DRC8, EFHD1, EMID1, FRMD4A, GRIK2, HELLS, KCNQ5, KDM4C, MARCHF3, NPR1, OR56A3, RACK1, TLE2, TMEM63C, TRIM10, TRIM41, TRPM3, VPS35L

Column: BLOODA_ADV-2024-014227-mmc2.xlsx-Supplemental_Table_3-Unnamed_4
Genes (27): ARHGEF1, ARL15, CASS4, CCDC148, CLPB, ELAVL2, GPR4, IMPG2, KCNN2, LRRC8C, MLLT3, MMP16, MTUS2, NLRP8, OPA3, PCED1B, PCSK2, PIEZO2, PRCP, PRKN, PRODH, RAB30, SNX25, TMOD2, UNC5C, WDHD1, ZMAT4

Column: BLOODA_ADV-2024-014227-mmc2.xlsx-Supplemental_Table_4-Unnamed_4
Genes (174): ABCB5, ABCG8, ABTB2, ACSF3, ACTR3B, ADAM17, ADAMTS14, ADAMTS17, ADAMTSL1, ADGRF5, ADGRL4, ADISSP, AICDA, ALG8, APOE, ARMC2, ARNT, ASAP3, ASGR2, BABAM2, BCKDK, BHLHE40, C4BPB, CA5A, CACNA1H, CALHM4, CAMK2D, CAMSAP1, CATSPERB, CD1A, CD1B, CDH1, CDH12, CENPK, CINP, CNTNAP2, CNTNAP4, CNTNAP5, COQ2, CSMD2, CST1, CXCL5, CYP7B1, DLK1, DNHD1, DNM2, DPYD, ELOVL6, ENPEP, EPB41, EXOC3L4, FAM162B, FAM184A, FBXL17, FSTL4, FTCD, GLYR1, GOLGA4, GPR39, GRM7, HEATR4, HECW1, HS3ST3B1, ICA1, IGF2BP3, IGFN1, KAT8, KCNG2, KCNIP4, KCNN2, KCNN3, KDM2B, KPNA5, KRTAP22-1, KRTAP6-2, KSR2, LHX4, LINGO2, LMX1B, LOC124900986, LOC124905977, LRP1, LRP1B, LYPD1, MACROD2, MAF, MALSU1, MARCHF10, MECR, MICAL3, MICU3, MOGAT2, MPDZ, MRTFB, MSI1, MTR, NDRG4, NDUFAF6, NDUFC2-KCTD14, NEDD9, NLN, NOS1, NPAS3, NUBPL, NUCB2, NXPH1, OPRD1, OVOL2, PAK2, PCLO, PDE4B, PHACTR3, PIGX, PLA2G15, PLAUR, PLCB4, PLXNA4, POLR1C, PPP1R13B, PPP4R3A, PRDM16, PRF1, PRSS8, PTPRN2, PTPRR, PTPRU, RAP1GAP2, RASSF8, RBM19, RGS6, RGS7, RRAD, RWDD1, S1PR1, SERPINB1, SGTB, SHROOM3, SLC35F1, SMYD3, SPACA1, SPATA16, SPATC1L, SRSF4, STK3, STX4, SV2B, SYNPO2, SYT16, TANGO6, TBL1XR1, TCEA3, TEAD1, TEF, TGFB2, TIAM1, TMEM200B, TNFRSF10B, TNR, TOMM40, TRAPPC3L, TSPOAP1, TXNDC11, UNC13C, UNC79, USP28, VKORC1, WDR72, WNT7B, ZFHX3, ZFP64, ZIM3, ZNF646, ZNF668, ZUP1

Column: BLOODA_ADV-2024-014227-mmc2.xlsx-Supplemental_Table_5-Unnamed_4
Genes (109): ABCB5, ACSF3, ADISSP, ANO2, APOE, ARHGAP10, ARHGEF10, ARHGEF26, ARL5C, ARNT, ARNT2, ARRB1, ASAP3, ASTN2, ATP8A2, ATRNL1, BMS1, BNC2, C19orf12, C8A, CACNA1H, CADPS, CATSPERD, CATSPERE, CCDC92B, CHST10, CNTNAP5, CST1, CTNNA2, CTNNA3, DBNDD1, DLGAP1, DNER, DNHD1, DPH6, DRC4, DRGX, DYSF, EEF1AKMT4-ECE2, EPHA8, FAM184A, FBXL17, FSTL4, GABRA5, GOLGA4, HELZ, ICA1, ITGA11, KIAA1549, KLF13, LOC124903571, LOC400499, LONRF2, LRMDA, LRP1B, MCPH1, MCTP2, MGAT4C, MICU2, MSI2, NAALADL2, NFKBIA, NRXN1, NT5M, NTN1, NUDT16L1, NXPH1, OPRD1, OR52B2, OR56A3, PAK2, PCDH15, PDE1C, PIGX, PLCG2, PLXNA4, PRTFDC1, PTPRC, RAP1GAP2, RARB, RFTN1, RIMBP2, RNF213, RNF6, RORA, RRAD, SERPINB1, SGCZ, SGSM2, SHROOM3, SI, SLC45A4, STK32B, TCEA3, TMEM41B, TNR, TOMM40, TRMT11, TSLP, TSNARE1, UGP2, UNC13C, WDPCP, WDR36, ZBBX, ZFHX3, ZIM3, ZNF610, ZNF618

Column: BLOODA_ADV-2024-014227-mmc2.xlsx-Supplemental_Table_6-Unnamed_4
Genes (39): ADAMTSL1, AGAP1, ALDH9A1, ALPL, ANO2, APBB2, BNC2, CADM2, CMA1, COLEC12, CRHR2, CRIM1, CSMD1, CTNNA2, DEUP1, DNER, GAS7, GPR107, IL36R, INTS1, LOC124903734, MACROD2, METRNL, NELL1, OPCML, ORC5, PALM2AKAP2, PANX1, PLCE1, PRKCQ, SERPINB3, SERPINB4, SGCZ, SHROOM3, SLC6A1, SRMS, TERT, ZFP90, ZNF678

Column: BLOODA_ADV-2024-014227-mmc2.xlsx-Supplemental_Table_7-Unnamed_4
Genes (128): A2ML1, ADAMTSL1, AGAP1, AGBL4, ALAD, ALDOB, ANKRD22, APBA2, ARL6IP6, B3GALT5, BATF3, BMAL1, C1QTNF2, C1orf159, CABP5, CAMTA1, CAPN13, CCSER1, CDC73, CEP63, CFTR, CLYBL, CNTN3, COL4A3, COL6A3, CSMD1, CSTL1, DMAC1, DNAH10, DNMT3B, DPY19L2, DTNA, EIF2S2, ELP3, EPHA3, EPHB1, FARP1, FGF14, FGFR2, FHIT, FRMD4A, FYN, GAS7, GLRX2, GNG2, GZF1, HERC4, HMGCS2, ITSN1, KIAA1217, KIAA1671, KLRG1, LINGO2, LOC124903734, LRIF1, LRRC4C, M6PR, MAPRE2, METRN, MGAT5, MPP4, MUC21, MUC22, MYLIP, MYOM2, NAPB, NIBAN1, NID2, NPHP4, NPLOC4, NRG1, OR6P1, OTUD1, PAMR1, PANX1, PAQR5, PARP16, PDE9A, PIK3C2G, PIK3R6, PINX1, PIP5K1B, PITPNC1, PKD1L2, PLEKHA1, PLXNA2, POU2F1, PPARGC1A, PPP2R2C, PTPRD, PTPRM, RAB31, RALY, RAPGEF5, RELL1, RETSAT, RGS6, RIMBP2, RIMS2, RSPO4, SAMSN1, SAXO1, SERPINB7, SFMBT2, SGCZ, SGK1, SHROOM3, SLC12A7, SLC17A8, SLC9C1, SLIT3, SORCS2, ST6GAL1, ST7, STK32C, STPG1, SVOPL, SYNE2, TFEC, TMCO4, TPP2, TSHR, UMODL1, UST, UVRAG, WDR64, ZNF804B, ZSCAN5A

Column: BLOODA_ADV-2024-014227-mmc2.xlsx-Supplemental_Table_8-Unnamed_4
Genes (36): AFF3, AGBL1, ALDH18A1, BCL11B, C16orf96, CDX2, CNTNAP5, CSRNP3, CYP2C18, CYP2C19, CYP2C9, DDAH1, DNAJC3, DZIP1, ENTPD1, FAM135B, GAS7, GBP3, GLCCI1, HS6ST3, JAKMIP1, KAZN, MOGAT1, NTM, PIANP, PKNOX2, PLEKHG7, PPP2R2C, RAPGEF4, SGK1, SMCO4, SPTLC2, TBC1D12, UGGT2, ZNF398, ZNF425

Column: BLOODA_ADV-2024-014227-mmc2.xlsx-Supplemental_Table_9-Unnamed_4
Genes (38): ADAMTSL3, AGBL1, ANKRD35, BBS12, BCL11B, CD160, CDX2, CFAP54, CLSTN1, CSRNP3, CTNNA2, CYP2C18, CYP2C19, DEFA4, DNAJC3, DOCK4, DZIP1, FAM107B, FAM135B, HS6ST3, LHFPL3, MOGAT1, ODAD2, OR2AG1, PLEKHG7, PTPRC, RAPGEF4, RNF115, SAXO5, SGK1, SOBP, SPTLC2, STK32B, SUMF1, TEK, UGGT2, WIPI2, XKR6

Column: BLOODA_ADV-2024-014227-mmc2.xlsx-Supplemental_Table_11-Unnamed_4
Genes (25): ADAMTS2, CACNA1C, CTNND2, FAM234A, GNAL, INTU, KCNQ5, KDM4C, LOC112267908, LRRC7, MAGI2, MYCT1, MYO3B, NALF1, NHSL1, PGR, PTCHD4, RNF220, SCGN, SGCD, SLC17A1, SSBP2, TNFSF15, TRAT1, UGGT2

Column: BLOODA_ADV-2024-014227-mmc2.xlsx-Supplemental_Table_12-Unnamed_7
Genes (46): ACVR1, BCKDK, BCL7C, CACNA1C, CCDC57, CCSER1, CYP2C18, CYP2C19, CYP2C8, CYP2C9, DCC, FBXL19, GALNT10, GLT1D1, HELLS, KAT8, KCNJ6, KCNS3, KLF13, MALL, NOX3, NPHP1, OOSP4B, PALD1, PALM2AKAP2, PCDH15, PIEZO2, PLCE1, PPEF2, PRCD, PRSS36, PRSS53, PRSS8, RPS11, SETD1A, SGCD, STX18, STX4, TBC1D12, TNKS, TSHZ2, UGGT2, VKORC1, ZNF454, ZNF646, ZNF668

Column: BLOODA_ADV-2024-014227-mmc2.xlsx-Supplemental_Table_13-Unnamed_7
Genes (41): AGBL4, BCKDK, CACNA1C, COL25A1, CYP2C18, CYP2C19, CYP2C8, CYP2C9, DNAJC3, GLT1D1, GSE1, HELLS, HK1, KAT8, KCNJ6, KLF13, KNDC1, MALL, MAN1A1, MIEF1, MPHOSPH10, NPAS3, NPHP1, OOSP4B, PALD1, PLCE1, PPP1R14C, PRSS36, PRSS8, RAPGEF5, RNF216, SGCD, STX4, TBC1D12, TMEM132B, UGGT2, UTF1, VKORC1, ZNF454, ZNF646, ZNF668

Column: BLOODA_ADV-2024-014227-mmc2.xlsx-Supplemental_Table_14-Unnamed_7
Genes (70): ABCG8, ABTB2, ADAMTS14, ADISSP, AFF3, ALDH9A1, ANO2, ARFGEF3, ASGR2, ATP2C2, AXIN1, BACH2, BCAR3, BCKDK, BDKRB2, C4BPB, CACNA1C, CNTN6, CNTNAP2, CYP2C18, CYP2C19, CYP2C8, CYP2C9, DNHD1, GPR39, HECW1, HELLS, IL36R, KAT8, KCNN2, KDM2B, LOC124903680, LOC124905977, MALL, MICAL3, NAALADL2, NCOR2, NDUFAF6, NEDD9, NLN, NXPH1, OPCML, OPRD1, PABPC1, PIEZO2, PIK3R6, PLCB4, PLEKHA1, PPP1R13B, PRDM16, PRSS36, PRSS53, PRSS8, RDX, SETD1A, SMYD3, STK24, STX4, TBC1D12, TCEA3, TMEM239, TSPOAP1, UGGT2, UNC13C, VKORC1, VPS33B, WNT7B, ZFHX3, ZNF646, ZNF668

Column: BLOODA_ADV-2024-014227-mmc2.xlsx-Supplemental_Table_16-Unnamed_7
Genes (34): ANK2, CACNA1C, CCSER1, CDH9, CECR2, CPS1, CYP2C18, CYP2C19, CYP2C8, CYP2C9, GALNT10, GLT1D1, HELLS, KCNJ6, KCNS3, LDLRAD4, MALL, NOX3, NPHP1, OOSP4B, OSBPL5, PALD1, PALS2, PCDH15, PIEZO2, PLCE1, PPEF2, SGCD, SLC7A7, STX18, TBC1D12, TNKS, UGGT2, ZNF454

Column: BLOODA_ADV-2024-014227-mmc2.xlsx-Supplemental_Table_17-Unnamed_7
Genes (33): ARFGEF1, CACNA1C, CECR2, CPS1, CYP2C19, CYP2C9, EPB41L4B, GALNT10, GLT1D1, GNPTAB, GOLIM4, HELLS, KCNS3, KDM2A, L3MBTL3, MALL, NAALADL2, NPHP1, OOSP4B, OSBPL5, PALD1, PALS2, PIEZO2, PPEF2, PRCD, SEMA5A, SGCD, ST3GAL1, TNKS, TRIM10, TSHZ2, UGGT2, ZNF454

Column: BLOODA_ADV-2024-014227-mmc2.xlsx-Supplemental_Table_18-Unnamed_7
Genes (39): ADAMTS16, ARFGEF1, CACNA1C, CADPS, CCDC57, CDH9, CECR2, CPS1, DRC8, EPB41L4B, GALNT10, GALNT13, GLT1D1, GNPTAB, GOLIM4, INSR, KCNS3, KDM2A, MALL, METTL4, NAALADL2, NOX3, NPHP1, OOSP4B, PALD1, PALM2AKAP2, PALS2, PCDH15, PIEZO2, PPEF2, PRCD, RPS11, SEMA5A, SGCD, TNKS, TRIM10, UGGT2, ZNF23, ZNF454

Column: BLOODA_ADV-2024-014227-mmc2.xlsx-Supplemental_Table_19-Unnamed_7
Genes (58): ABCG8, ABTB2, ADAMTS13, ADCY10, AFF3, ALDH9A1, ARHGAP26, ASGR2, CACNA1C, CNTN6, CNTNAP2, CYP2C18, CYP2C19, CYP2C8, CYP2C9, ERCC4, EYA1, EYS, GLT1D1, GON4L, GRIK2, HELLS, ITGA11, KANK1, MALL, MGMT, MICAL2, NDUFAF6, NEDD9, NEGR1, NELL1, NOS1, NXPH1, OPCML, OR5K3, PLCB4, PLEKHA1, POLR1C, PRDM16, RADIL, RDX, RPS6KC1, SAXO5, SEMA3E, SLC15A1, SMCO4, SMYD3, STK24, SYNPO2, TANGO6, TBC1D12, TMEM131L, TMEM168, TSPOAP1, TUBGCP3, UGGT2, XXYLT1, ZFHX3

Column: BLOODA_ADV-2024-014227-mmc2.xlsx-Supplemental_Table_20-Unnamed_7
Genes (32): ARFGEF1, BRINP3, CACNA1C, CCSER1, CYP2C18, CYP2C19, CYP2C8, CYP2C9, DCC, DNAJC3, EFHD1, GLT1D1, GNPTAB, HELLS, HS6ST3, KCNS3, LOC124903734, MALL, MAPK6, NOC3L, NOX3, NPHP1, PALD1, PALM2AKAP2, PDLIM1, PLCE1, PPEF2, SGCD, TBC1D12, TSHZ2, UGGT2, ZNF454
